Paper: PMC7550614
Gene lists read by software from the paper's tables and supplementary files (Rummagene). Names were converted to human gene symbols, whatever the organism studied; row order is not kept.

Column: 41598_2020_74100_MOESM2_ESM.docx-0-Gene_Symbol
Caption: 238 gene signatures (117 upregulated) comprised the overlapping gene signatures (Supplemental File S2, Table **S2A**)  Supplementary information 2
Genes (225): AHSP, AK5, ALOX15, ANKRD22, ARG1, ARRDC4, BANK1, BPGM, BPI, C3AR1, C4BPA, CA2, CASP5, CAT, CC2D2B, CCR3, CD160, CD177, CD24, CD274, CD79A, CD93, CEACAM6, CENPK, CEP78, CFD, CHI3L1, CKS2, CLC, CLEC12A, CLEC12B, CLEC4C, CLEC4D, CLU, CMBL, CPA3, CPT1A, CRISP3, CSGALNACT1, CTSW, CXCL10, CYBRD1, CYP1B1, CYP27A1, DEFA4, DHRS12, DHRS9, DNAAF11, DOCK4, DSC2, E2F2, ELAPOR1, ELAPOR2, ELOVL7, ENC1, ENKUR, ERICH1, F2RL1, FAM3B, FCER1A, FCER2, FCGR2B, FCRL1, FCRL2, FCRL3, FCRL5, FGFBP2, FHIP1A, FLVCR1, FMN1, FOLR3, GATM, GBP5, GM2A, GNG11, GNLY, GPR146, GRAMD1C, GSTM1, GSTT1, GTSF1, GYPA, GYPB, GYPE, GZMH, GZMK, HBM, HBZ, HEMGN, HIP1, HLA-DOB, HLA-DPA1, HLA-DPB1, HLA-DQB1, HORMAD1, HP, HRH4, IDO1, IFI27, IFI44, IFI44L, IFI6, IFIT1, IGF2BP2, IL18RAP, IL1R1, IL23R, IL5RA, ISCA1, ITGA2B, ITGB3, JUP, KEL, KIAA0825, KLRF1, KLRG1, KRT23, KRT73, LCN2, LGALS2, LGALSL, LIAT1, LILRA3, LPAR1, LRRN1, LRRN3, LTF, MASTL, MILR1, MMP8, MMRN1, MPZL1, MPZL2, MS4A3, MX1, MYBL1, MYL4, NDUFB3, NEBL, NFXL1, NIPAL2, NLRP3, NMRK1, NOD2, NQO2, NRG1, NT5E, ODC1, OLFM4, OMG, ORAI2, ORM1, OSBPL10, P2RX1, P2RY12, PADI2, PAM, PAPSS1, PDK4, PDZK1IP1, PF4V1, PITHD1, PLA2G7, PLB1, PLEK2, PPBP, PRKAR2B, PRRG4, PTGS1, PTPRM, PVALB, RAP1GAP, RBMS2, RHD, RNASE2, RNASE3, RNASET2, RNF182, RPL7, RPS23, RSAD2, RUNDC3A, S100B, S100P, SAMD12, SELP, SERPINB10, SERPING1, SH2D1B, SH3BGRL2, SHISA4, SIGLEC10, SLC12A7, SLC14A1, SLC38A11, SLC67A2, SLPI, SMOX, SPARC, ST6GALNAC4, TARP, TCL1A, TCN1, THBD, THBS1, TMEM144, TMEM176A, TMEM176B, TMTC1, TNFAIP6, TREML1, TREML4, TUBB2A, UBE2O, USP53, UTS2, VNN1, VSTM1, WLS, XCL1, YOD1, ZDHHC2, ZNF107, ZNF641, ZNF763

Column: 41598_2020_74100_MOESM2_ESM.docx-2-Gene_Symbol
Caption: 238 gene signatures (117 upregulated) comprised the overlapping gene signatures (Supplemental File S2, Table **S2A**)  Supplementary information 2
Genes (191): AHSP, AK5, ALOX15, ANKRD22, ARG1, ARRDC4, BANK1, BPGM, BPI, C3AR1, C4BPA, CA2, CASP5, CC2D2B, CCR3, CD160, CD177, CD24, CD274, CD93, CEACAM6, CENPK, CEP78, CFD, CHI3L1, CKS2, CLC, CLEC12A, CLEC12B, CLEC4C, CLEC4D, CLU, CMBL, CPA3, CPT1A, CRISP3, CSGALNACT1, CTSW, CXCL10, CYP1B1, CYP27A1, DEFA4, DHRS9, DNAAF11, DOCK4, DSC2, E2F2, ELAPOR1, ELAPOR2, ELOVL7, ENC1, ENKUR, ERICH1, F2RL1, FAM3B, FCER1A, FCRL5, FGFBP2, FLVCR1, FMN1, FOLR3, GM2A, GNG11, GNLY, GPR146, GRAMD1C, GSTM1, GSTT1, GYPA, GYPB, GYPE, GZMH, GZMK, HBM, HBZ, HEMGN, HIP1, HLA-DOB, HLA-DPA1, HLA-DPB1, HLA-DQB1, HORMAD1, HP, HRH4, IDO1, IFI27, IFI44, IFI44L, IFI6, IFIT1, IGF2BP2, IL18RAP, IL1R1, IL23R, IL5RA, ITGA2B, ITGB3, JUP, KEL, KIAA0825, KLRF1, KLRG1, KRT23, KRT73, LCN2, LGALS2, LIAT1, LILRA3, LRRN1, LRRN3, LTF, MILR1, MMP8, MMRN1, MPZL2, MS4A3, MX1, MYBL1, MYL4, NDUFB3, NEBL, NFXL1, NIPAL2, NMRK1, NOD2, NRG1, NT5E, OLFM4, OMG, ORAI2, ORM1, OSBPL10, P2RX1, P2RY12, PADI2, PAM, PAPSS1, PDK4, PDZK1IP1, PITHD1, PLA2G7, PLB1, PLEK2, PPBP, PRKAR2B, PVALB, RAP1GAP, RHD, RNASE2, RNASE3, RNF182, RPL7, RPS23, RSAD2, RUNDC3A, S100B, S100P, SAMD12, SELP, SERPINB10, SERPING1, SH2D1B, SH3BGRL2, SLC12A7, SLC14A1, SLC38A11, SLC67A2, SLPI, SMOX, SPARC, TARP, TCL1A, TCN1, THBS1, TMEM144, TMEM176A, TMEM176B, TMTC1, TNFAIP6, TREML1, TREML4, TUBB2A, UBE2O, USP53, UTS2, VNN1, VSTM1, WLS, XCL1, YOD1, ZNF763

Column: 41598_2020_74100_MOESM2_ESM.docx-3-Gene_Symbol
Caption: 238 gene signatures (117 upregulated) comprised the overlapping gene signatures (Supplemental File S2, Table **S2A**)  Supplementary information 2
Genes (119): AHSP, ANKRD22, ARG1, BANK1, C3AR1, C4BPA, CA2, CD24, CD274, CD93, CEP78, CFD, CHI3L1, CKS2, CLEC4D, CLU, CMBL, CPT1A, CSGALNACT1, CTSW, CXCL10, CYP1B1, CYP27A1, DHRS9, DNAAF11, DOCK4, DSC2, E2F2, ELAPOR1, ELAPOR2, ELOVL7, F2RL1, FCER1A, FCGR2B, FHIP1A, GATM, GBP5, GM2A, GNG11, GNLY, GPR146, GRAMD1C, GSTM1, GSTT1, GTSF1, GYPA, GYPB, GZMH, GZMK, HBZ, HIP1, HLA-DPA1, HLA-DPB1, HLA-DQB1, HP, IDO1, IFI27, IFI44, IFI44L, IFIT1, IGF2BP2, IL1R1, IL5RA, JUP, KRT23, LCN2, LGALSL, LPAR1, MASTL, MILR1, MMRN1, MYBL1, NEBL, NIPAL2, NLRP3, NMRK1, NOD2, NRG1, NT5E, OLFM4, ORAI2, OSBPL10, P2RY12, PAM, PAPSS1, PDK4, PDZK1IP1, PLA2G7, PPBP, PRKAR2B, PTGS1, PTPRM, PVALB, RAP1GAP, RHD, RPS23, RSAD2, SAMD12, SELP, SERPING1, SH2D1B, SLC67A2, SLPI, SMOX, THBD, THBS1, TMEM144, TMEM176A, TMEM176B, TMTC1, TNFAIP6, TUBB2A, USP53, VNN1, WLS, XCL1, YOD1, ZDHHC2, ZNF641

Column: 41598_2020_74100_MOESM2_ESM.docx-4-Gene_Symbol
Caption: 238 gene signatures (117 upregulated) comprised the overlapping gene signatures (Supplemental File S2, Table **S2A**)  Supplementary information 2
Genes (90): ARRDC4, BPI, C3AR1, CA2, CAT, CC2D2B, CD177, CHI3L1, CKS2, CLC, CLEC4D, CLU, CPA3, CPT1A, CRISP3, CYBRD1, DEFA4, DNAAF11, ELAPOR2, ENKUR, ERICH1, F2RL1, FAM3B, FHIP1A, FMN1, GATM, GNG11, GNLY, GPR146, GSTT1, HBZ, HLA-DOB, HLA-DPB1, HLA-DQB1, HP, IDO1, IFI27, IFI44, IFI44L, IFIT1, ITGB3, JUP, KEL, KIAA0825, LIAT1, LPAR1, LRRN1, LRRN3, LTF, MILR1, MMP8, MS4A3, MX1, MYBL1, NEBL, NQO2, NT5E, ODC1, OLFM4, P2RY12, PAM, PDK4, PDZK1IP1, PPBP, PRRG4, RAP1GAP, RNASE2, RPS23, RSAD2, SELP, SERPINB10, SERPING1, SH3BGRL2, SLPI, ST6GALNAC4, TARP, THBD, THBS1, TMEM144, TMEM176A, TMEM176B, TMTC1, TNFAIP6, USP53, VNN1, WLS, XCL1, YOD1, ZNF641, ZNF763
